Paper: PMC5564178
Source: Rummagene, which extracts columns of genes from supplementary tables. Genes are given as human symbols even where the study used another organism, and not in the table's order.

Column: v1.xml-Table_3-Symbol_alias
Genes (74): ACLY ACO2 ACTB ACTC1 ACTG1 ADD1 ALDOC AMPH AP2A2 AP2B1 ARF1 ARF4 ATP1A1 ATP1A2 ATP1A3 ATP1B1 ATP2B2 ATP5F1A ATP5F1B BCAN CAND1 CKB CLTCL1 CNP CPLX1 DNM1 DYNC1H1 EEF1A1 EEF1A2 EEF2 EPB41L1 FASN FSCN1 GLUL GNB1 GNB4 HK1 HSP90AA1 KIF5C MAP1A MAP1B MAP4 MAPK1 MBP MYH10 NCAM1 NDRG4 NSF OGDH PLP1 PSAP QKI RHOC RTN1 SEPTIN5 SFXN5 SLC1A2 SLC4A4 SNAP25 SNAP91 SPTBN1 STXBP1 SYNGR1 SYNJ1 TPPP TUBA3E TUBB TUBB3 TUBB6 UQCRC1 USP5 VAMP1 VAMP3 YWHAG
